Paper: PMC12328168
Gene lists read by software from the paper's tables and supplementary files (Rummagene). Names were converted to human gene symbols, whatever the organism studied; row order is not kept.

Column: Data_Sheet_2.CSV--FeatureID; Data_Sheet_2.CSV--FeatureName
Genes (49): ABCA3 ADGRF5 ADGRL2 AGER AQP4 ATP13A4 C19orf33 C1orf116 C4BPA CALCRL CDH5 CLIC5 DAPK2 EFNA1 EMP2 EPAS1 ESAM FAM20A FCN3 GPRC5A IDO1 ITGB6 LAMP3 LIMCH1 LMO7 MUC1 NAPSA NCKAP5 NDNF NKX2-1 NRGN RAMP3 ROBO4 ROS1 RTKN2 SELENBP1 SFTA2 SFTPB SFTPD SLC22A31 SLC34A2 SLC39A8 SLPI SMAD6 SUSD2 THBD TSPAN13 VEGFA VIPR1

Column: Data_Sheet_3.CSV--FeatureID; Data_Sheet_3.CSV--FeatureName
Genes (49): ABCA3 AGER AQP4 ATP13A4 BCAM C16orf89 C19orf33 C1orf116 C4BPA CAV2 CLIC5 CX3CL1 CXCL17 CYB5A DHCR24 EMP2 ESAM FOLR1 GPRC5A INMT ITGB6 KRT7 KRT8 LAMP3 LMO7 LPCAT1 MUC1 NAPSA NCKAP5 NRGN PIGR PPP1R14C PTPRF RAMP3 RTKN2 S100A14 SCGB3A2 SELENBP1 SFTA2 SFTPB SFTPD SLC22A31 SLC34A2 SLC39A8 SLPI SUSD2 THBD TSPAN13 VIPR1
